Gene lists read by software from the paper's tables and supplementary files (Rummagene). Names were converted to human gene symbols, whatever the organism studied; row order is not kept.

Genes (21): ZNF488 NOPCHAP1 PIGM BEST3 IPMK NEDD1 MED22 TMEM245 TMTC1 DCUN1D3 TAB3 RNF8 CYB561D1 TCEANC2 PKHD1 CSNK2A1 SLC38A11 ZNF566 XIRP2 STXBP4 ZNF333
Column: mmc2.docx-0-PCDHA4

Genes (21): BLTP3A PLEKHM3 COA1 NXT2 GPSM1 ZNF562 RAD54L2 F8 PAK3 ZC3H11D ERCC6L2 NHSL3 PACS2 MKLN1 CHST15 SHROOM4 ELP2 AAK1 GPR158 LGALS8 RPS6KA3
Column: mmc2.docx-0-ZNF793

Genes (21): TBL1XR1 CENPI FLRT2 ARHGAP21 ZNF142 LPP SEC61A1 ZNF71 ATXN1 CBX5 PTCH1 SFMBT2 SAMHD1 KPNA6 CD96 STX7 SLC33A1 TTC28 FKTN POU6F2 DOCK5
Column: mmc2.docx-0-ERBB4

Genes (21): NTAQ1 PPP2R2B NFATC2 MPP2 FGF1 KLF7 ZNF655 DCLK1 DNAJC10 CAMKK2 C6orf89 LARP1B DTHD1 GVQW3 DNAJC6 BBX PLXDC2 MED6 NDUFA10 GLIPR2 NKX3-1
Column: mmc2.docx-0-PEX5L

Genes (20): SLC16A7 CACNA1C SMIM10L2A CPEB1 GRIN2A NEO1 RAB3GAP1 STAMBP CAB39L CERS6 RUBCN POTEC INTS6 NALF1 TBCEL LRCH1 SNX30 QKI PLPPR5 GLUL
Column: mmc2.docx-0-GABRA2

Genes (20): SLC16A1 NAA60 PNMA5 LNPK KMO AQP4 FGF13 SORL1 ST8SIA5 TMEM100 PRPS2 PTBP3 HMGCS1 EPHA6 TTC7B PTGR3 PTPRG CALN1 NRXN1 GARIN1A
Column: mmc2.docx-0-AFF2

Paper: PMC11462209
